Paper: PMC13729843
Source: Rummagene, which extracts columns of genes from supplementary tables. Genes are given as human symbols even where the study used another organism, and not in the table's order.

Column: mbc-37-ar109-s002.xlsx-Unmigrated_to_StarveSpike-Unnamed_1
Genes (431): ABCB10, ABO, ACTA1, ADGRA1, ADO, AHSG, AK9, ANKRD23, ANKRD36, ANKRD36B, ANKRD39, ANO1, ANP32A, APCDD1L, APOBEC1, ARHGAP22, ARHGAP25, ARHGAP36, ARHGAP8, ASB18, ASCL2, ATP5MC1, ATP5MJ, BARHL1, BCAS3, BCL2, BCL2A1, BCL2L11, BICDL1, BMP7, BMPR1B, BPIFB2, BPIFB3, BPIFB4, BPIFB6, BRD10, C10orf53, C11orf21, C2CD4C, C3, CACNG1, CACNG2, CALCOCO2, CAMTA1, CCDC185, CCR2, CCR5, CCRL2, CCSAP, CCZ1B, CD163, CD163L1, CD274, CD5, CD70, CD81, CD82, CETN2, CFAP410, CFAP46, CFAP77, CHAT, CHRNA3, CHRNA5, CHRNB4, CHST10, CHSY1, CIMAP1D, CIMIP1, CIMIP4, CIPC, CIT, CLEC4C, CNGA3, COPS8, COPS9, CPNE9, CR1, CR2, CRYGS, CSAG1, CSF2RB, CSNK2A3, CT55, CTDP1, CWC27, CYP11B1, CYP11B2, CYP3A4, CYP3A43, CYP3A5, CYP3A7, CYP3A7-CYP3A51P, DDX31, DGKG, DIO3, DLEU7, DNAJB11, DNAJB5, DNAJC11, DPPA3, EDA2R, EGF, EGR2, ENOX2, ENPEP, ENTHD1, EPB41L4B, ETDB, F2RL2, FAH, FAHD2B, FAM178B, FAM241B, FETUB, FGF19, FGF3, FGF4, FIG4, FNDC1, FRMD3, GABRQ, GALNT1, GASK1A, GBGT1, GBX2, GDF3, GDNF, GLCE, GLT6D1, GML, GMPR, GOLGA8B, GPR108, GPR171, GPX3, GRAP2, GTF3C4, HDAC8, HELZ, HOXB13, HRG, HRH1, HSBP1, HSBP1L1, HYKK, IDNK, IFT27, IGF2, IL33, INO80C, INPP5D, INS, INS-IGF2, IQSEC1, IQSEC3, JRK, KCNG2, KCNJ6, KCNK12, KCNQ1, KCNT1, KCTD17, KICS2, KIRREL3, KLF12, KLHL13, KNDC1, KNG1, KRT1, KRT2, KRT3, KRT4, KRT5, KRT6A, KRT6B, KRT6C, KRT71, KRT72, KRT73, KRT74, KRT75, KRT76, KRT77, KRT78, KRT79, KRT82, KRT84, KRT85, KRTAP10-1, KRTAP10-10, KRTAP10-11, KRTAP10-12, KRTAP10-2, KRTAP10-3, KRTAP10-4, KRTAP10-5, KRTAP10-6, KRTAP10-7, KRTAP10-8, KRTAP10-9, KRTAP12-1, KRTAP12-2, KRTAP12-3, KRTAP12-4, LBH, LCN1, LCN9, LCP1, LEMD3, LHFPL4, LHX5, LMX1B, LRIT3, LRRC3, LY6D, LY6E, LY6H, LY6K, LYNX1, LYPD2, MADCAM1, MAGEA11, MAGEA12, MAGEA3, MAGEA6, MED12L, MED22, MFAP3L, MFSD1, MIER2, MLYCD, MPST, MPV17L, MRGPRE, MRPS2, MSRB3, MTMR14, MTOR, MVB12B, MYLIP, NANOG, NANOGNB, NAT8, NCF4, NEU2, NEUROG3, NGB, NGEF, NKX6-2, NMS, NOX3, NOX5, NPIPA5, NPIPB5, NRG2, NSDHL, NUP133, NUP210, OBP2A, OBP2B, OGDHL, OLFML3, OLIG1, OLIG2, OR2AE1, OSGIN1, OTOP1, OTOS, P2RY14, PAEP, PARP1, PCSK6, PDCL3, PER3, PGA3, PGA4, PHF21B, PHF24, PHKA1, PIERCE1, PITX2, PLA2G2A, PLA2G2C, PLA2G2D, PLA2G2E, PLA2G2F, PLA2G5, PLBD2, PLPP2, PMEPA1, POMGNT2, POU4F2, PPP1R13B, PPP1R26, PPP2R5C, PRAC1, PRAC2, PROKR1, PRR5, PRR5-ARHGAP8, PRSS38, PSCA, PSMA4, PTN, PTPN3, PURA, PVALB, RAB4A, RAD18, RADX, RAE1, RALGDS, RANBP6, RBM19, RBM38, RD3L, RIOK2, RLIM, RLN1, RLN2, RNASEH2B, RNF128, RNF19A, RPL27A, RPL7A, RSPH10B2, RTL1, SACK1F, SAMD9, SDS, SDSL, SELENOS, SEMA4C, SHC2, SLC10A7, SLC18A3, SLC31A1, SLC31A2, SLC46A2, SLC66A2, SLC6A1, SLC7A3, SLC8B1, SLIT1, SLURP1, SNRPA1, SNRPG, SNX30, SOHLH1, SPESP1, SPMAP2, SPO11, SREK1IP1, STK33, STKLD1, STUM, STX16, SUMO3, SUN5, SURF1, SURF2, SURF4, SURF6, SUSD4, SYT13, SYT6, TBCCD1, TBX5, TCAIM, TDRD9, TEX11, TH, THEM6, TIMCC, TLR5, TM2D3, TMEM128, TMEM131, TMEM63C, TNFSF11, TNFSF14, TNFSF9, TNIP1, TNRC6B, TOPAZ1, TPRKB, TRIM66, TRIP10, TRPM2, TRPM5, TSPAN32, TSPEAR, TSSC4, TST, TTF1, TTLL6, TUBB4A, UBE2G2, UBE2Z, UBIAD1, UBXN10, UNC5B, UQCRC2, UTS2, VAMP3, VPS37C, VWA3B, VWA5B1, WDFY4, WDR44, WIF1, WNT3A, WNT9A, YPEL5, ZDHHC22, ZFAND6, ZFP37, ZKSCAN7, ZNF195, ZNF197, ZNF239, ZNF300, ZNF32, ZNF35, ZNF445, ZNF449, ZNF485, ZNF660, ZNF75D, ZNF883

Column: mbc-37-ar109-s002.xlsx-Unmigrated_to_StarveSpike-Unnamed_4
Genes (100): ABCC11, ADORA2A, ALDH3A1, ALDH3A2, AQR, ARB2A, ARMC3, ARPP19, ARSG, ATG10, ATOSA, BID, BPNT1, C17orf78, C22orf15, CD69, CFAP161, CHCHD10, CHD6, CLEC2D, CLECL1, COL11A1, DEPDC5, DERL3, DGCR2, DNAAF4, DOK6, ESS2, FIGN, GGT1, GPCPD1, GSC2, GUCD1, IARS2, IL16, KIF6, KLRB1, KLRC1, KLRC2, KLRC3, KLRC4, KLRC4-KLRK1, KLRF1, KLRK1, LONP2, LRIG3, LRRC28, LRRC75B, MAP10, MESD, MIF, MMP11, MYO5A, MYO5C, NTPCR, OR2A5, OR2F1, OR2F2, OR6B1, PARVG, PATJ, PCGF5, PIP4K2A, PISD, PPARG, PRICKLE1, PRR14L, PYGO1, RAB3GAP2, RGL4, SH3GL2, SHISAL1, SHLD1, SIAH1, SLC16A6, SLC25A1, SLC2A11, SLC47A2, SMARCB1, SNRPD3, TCAF1, TLNRD1, TM2D1, TSSK2, TTC23, UPB1, VPREB3, VPS13A, WIPI1, ZNF222, ZNF223, ZNF224, ZNF225, ZNF226, ZNF227, ZNF230, ZNF234, ZNF284, ZNF70, ZNF770

Column: mbc-37-ar109-s002.xlsx-After_Migration_w_Proliferation-Unnamed_1
Genes (415): ACP4, ACP7, ACTR8, ADAM28, ADAMDEC1, ALG12, AMER2, ANGEL1, ANGPT4, ANKK1, ANP32D, APOBEC2, ARNT2, ASB8, ASCL4, ASPDH, ATP2B2, BCL2A1, C19orf81, C19orf84, C20orf96, C3, C8orf74, CASP14, CBX1, CBY2, CCDC106, CCDC184, CCDC198, CCNA1, CCNP, CD276, CD33, CD70, CD93, CDH22, CDK5RAP3, CDKL5, CEACAM18, CEACAM21, CEACAM4, CEACAM5, CEACAM7, CEBPA, CEBPG, CFAP73, CHDH, CHEK1, CLC, CLDN17, CLDN8, CLDND2, CLEC11A, CLK4, CNOT3, COL23A1, COPZ2, CPLX2, CRACR2A, CRELD2, CSNK2A1, CST2, CST5, CTU1, CXCL13, CYP4F11, CYP4F2, DAAM2, DDX54, DEFB125, DEFB126, DEFB127, DEFB128, DEFB129, DEFB132, DHCR7, DLL3, DRC10, DRD2, DSCAML1, DYRK1B, EDNRB, EI24, EID2, EID2B, ELMO2, EMC10, ENPP6, EPN1, ESRRB, ETFB, FABP5, FAH, FAM110A, FBL, FBLL1, FBXO27, FCGBP, FEZ1, FGF14, FIZ1, FLT4, FXYD2, FXYD6, FXYD6-FXYD2, GALR1, GARIN5A, GGTLC1, GLP1R, GLRX5, GMFG, GNAL, GPR108, GPR32, GRIK1, H1-7, HACL2, HAS1, HELB, HELT, HLA-DQA1, HLA-DRB5, HOXB1, HOXB2, HOXB3, HOXB4, HOXB5, HOXB6, HOXB7, HOXB8, HOXB9, HRH2, HSH2D, HTR3A, HTR3B, IFNL1, IFNL2, IFNL3, IFNL4, IGLON5, IL10RA, IL17RB, IL17REL, IL20RA, IL22RA2, IQGAP2, IRAK3, IRF2BPL, JOSD2, KCNC3, KCNJ6, KCNK5, KLK1, KLK10, KLK11, KLK12, KLK13, KLK14, KLK15, KLK2, KLK3, KLK4, KLK5, KLK6, KLK7, KLK8, KLK9, KPNB1, KRTAP13-1, KRTAP13-2, KRTAP13-3, KRTAP13-4, KRTAP15-1, KRTAP19-1, KRTAP19-2, KRTAP19-3, KRTAP19-4, KRTAP19-5, KRTAP19-6, KRTAP19-7, KRTAP20-1, KRTAP20-2, KRTAP20-3, KRTAP20-4, KRTAP21-1, KRTAP21-2, KRTAP21-3, KRTAP22-1, KRTAP22-2, KRTAP23-1, KRTAP24-1, KRTAP25-1, KRTAP26-1, KRTAP27-1, KRTAP5-7, KRTAP5-8, KRTAP6-1, KRTAP6-2, KRTAP6-3, KRTAP8-1, KYNU, LALBA, LENG1, LEUTX, LGALS13, LGALS14, LGALS16, LILRB3, LIM2, LLPH, LRFN1, LRFN2, LRMDA, LRRC4B, LRRC74A, LYLDT1, MAP3K10, MAP7, MBOAT7, MBP, MED29, MGAT1, MIMS1, MOCS1, MTUS2, MYBPC2, MYO5B, MYOD1, NAA30, NADSYN1, NAPSA, NCCRP1, NDUFA3, NEFL, NEFM, NFE2L1, NFYA, NKG7, NKX2-8, NLRP9, NPEPPS, NPTN, NR1H2, NRSN2, OARD1, OCSTAMP, OLIG1, OLIG2, ONECUT2, OR10AD1, OR10H4, OR1I1, OR2Y1, OR4F15, OR4F6, OR7C2, OR8S1, OSCAR, OTOG, PABPC3, PAF1, PAG1, PAK4, PANK3, PARP11, PARVB, PAX9, PCBP3, PIM3, PINX1, PKNOX2, PLEKHG2, PNPLA3, PNPLA5, PNPO, POLD1, PRDM4, PRPF31, PRR15L, PRSS55, PSMC4, PWP1, RAB8A, RARS1, RASAL1, RBCK1, RITA1, RNMT, RP1L1, RPH3A, RPS16, RPS9, RSPO3, RSPO4, SAMD4B, SAMM50, SAYSD1, SBK2, SBK3, SCGB3A1, SCML2, SCRT2, SELENOK, SELENOV, SENP1, SERTM1, SHANK1, SHANK2, SIAH3, SIGLEC10, SIGLEC12, SIGLEC14, SIGLEC5, SIGLEC6, SIGLEC7, SIGLEC8, SIGLEC9, SIGLECL1, SKAP1, SLC13A3, SLC1A6, SLC22A10, SLC22A24, SLC22A25, SLC22A6, SLC22A8, SLC2A10, SLC35H1, SLC52A3, SLC6A11, SMIM32, SMIM35, SNX11, SORBS2, SOX12, SOX7, SPACA6, SPIB, SRXN1, SSTR4, ST8SIA3, STON2, STT3A, SULF2, SULT4A1, SUPT5H, SYCN, SYDE1, SYN2, SYT3, TAMM41, TARM1, TARS3, TBC1D20, TBCEL, TCF15, TCL1A, TCL1B, TECTA, TEKTL1, TFPT, THBD, TIMM50, TIMP4, TLE3, TLR3, TMBIM4, TMC4, TMPRSS13, TMPRSS4, TNFSF14, TNFSF9, TP53BP2, TP53RK, TPCN1, TPM4, TPP2, TREM2, TREML1, TREML2, TREML4, TRIB3, TRIP10, TRPC7, TSEN34, TSPO2, TTC12, TTC9B, TUBB4A, TUNAR, U2AF2, UNC5CL, USH1C, VASH1, VGLL4, VSIG10L, VSTM1, ZBTB16, ZCCHC3, ZFAND6, ZFP36, ZNF175, ZNF236, ZNF334, ZNF354A, ZNF524, ZNF546, ZNF579, ZNF580, ZNF581, ZNF641, ZNF780A, ZNF780B, ZNF784, ZNF865

Column: mbc-37-ar109-s002.xlsx-After_Migration_w_Proliferation-Unnamed_4
Genes (577): ABHD12, ABHD2, ABI3BP, ABRA, ACOT9, ACTC1, ADAD2, ADAMTS1, ADAMTS5, ADGRG4, ADGRG6, ADPRH, AEBP2, AGL, AIFM1, AKAP10, AKAP7, ALKBH3, ALKBH6, AMIGO2, AMMECR1, ANKRD46, ANO3, APELA, APOO, AQP9, ARAF, ARG1, ARL13A, ARSD, ARSF, ARSH, ARSL, ATAD2B, ATF6, ATM, ATP23, ATP6V0A4, ATR, ATXN3L, B9D1, BBOX1, BBS10, BBX, BCAP29, BCAT1, BCL2L14, BCLAF3, BCORL1, BDNF, BEAN1, BRD10, BSX, BTAF1, C11orf65, C11orf87, C11orf96, C1GALT1C1, C1orf105, C1orf141, C1orf185, C1orf226, C21orf91, C22orf31, C2CD2, C9orf153, CABCOCO1, CALML4, CAPNS1, CAPZA3, CBLL1, CCDC117, CCDC148, CCDC190, CCDC191, CCDC54, CCR4, CCT2, CCT8, CD46, CD80, CDH5, CENPI, CEP55, CEP78, CFAP126, CFAP91, CFP, CGNL1, CHEK2, CHRNA6, CHRNB3, CHST7, CKAP4, CKLF, CKLF-CMTM1, CLDN34, CLDN5, CLEC14A, CLIP3, CLTC, CMTM1, CMTM2, CMTM3, CMTM4, CMTM7, CMTM8, CNGA3, CNOT4, COG5, COX17, COX7A1, CPEB3, CR1L, CRISPLD2, CRTAP, CRYGN, CSRP2, CSTF2, CSTF3, CTAGE9, CTRB2, CTXN2, CXorf38, CXorf58, CYP26A1, CYP26C1, CYREN, CYSLTR1, DDX10, DDX3X, DENND5B, DEPDC7, DHX40, DIPK2B, DNAAF1, DNAI4, DNAI7, DPY19L4, DRD3, DRP2, DTL, DUS4L, DUSP12, DUSP21, DUT, E2F7, ECHDC3, ECM2, EHBP1, EIF2S3, EIF4E, ELF4, ELOC, ELOVL5, EMC4, EMID1, ENPP1, ENPP3, EPB41L2, EPHA3, EPHA5, EPN2, ESRP1, ETFRF1, EWSR1, EXOC6, EXPH5, EZH2, FA2H, FABP6, FAHD2A, FASLG, FBXL17, FBXL2, FCGR2A, FCGR2B, FCGR2C, FCGR3A, FCGR3B, FCRLA, FCRLB, FFAR4, FGF20, FGFBP3, FIBIN, FITM2, FLRT3, FRA10AC1, FRS2, FSTL5, GAB2, GADL1, GAS2L1, GBP1, GBP2, GBP4, GBP5, GBP6, GBP7, GCLC, GCM1, GCOM1, GDAP1L1, GDPD1, GINS1, GJD2, GLB1, GLDC, GNA14, GNAQ, GNG12, GOLGA8A, GOLM1, GPD1L, GPR22, GPT2, GRAMD1C, GRAPL, GSDMC, HDIP1, HEMK2, HHEX, HIBADH, HMG20A, HNF4A, HSBP1, HSCB, HSD17B7, HSDL1, HSPA6, HSPA8, ICA1L, IDE, IFT56, IL23R, IL33, IMPG2, INSL5, INTS7, IPPK, IRAG2, ISCA1, ITSN2, JADE3, JHY, JPH2, KATNB1, KATNBL1, KCNN4, KDM4C, KDM6A, KIF11, KIFC3, KLF3, KLHL15, KRABD2, KRABD4, KRAS, KREMEN1, LAMA2, LCOR, LDHD, LDLRAD3, LHPP, LIN7C, LPCAT4, LPGAT1, LRP6, LRRC31, LRRC34, LRRC8B, LRRIQ4, LTN1, LUZP4, LY96, LYPD5, MACIR, MAGEB2, MAGEB3, MAGI1, MAP3K7CL, MAP7D3, MAPK7, MARCHF5, MBTPS1, MDM2, MED14, MED23, METAP1, MFAP4, MFSD2B, MICU3, MIER1, MKX, MLYCD, MNAT1, MNS1, MORF4L2, MOSPD1, MPP7, MPZ, MUC15, MXRA5, MYEF2, MYLK3, MYZAP, NDEL1, NECAB2, NEIL3, NKRF, NKX1-2, NOP10, NOS1AP, NOX1, NPAT, NR1I2, NRIP1, NUAK1, NUB1, NUP107, NUP205, NUTM1, OAT, ODAD2, OLFML2B, OR2A4, OSBPL10, OSBPL8, OSER1, OSGIN1, OTP, OVOL3, PABIR2, PABIR3, PABPC1, PAWR, PCED1B, PDE3A, PDE6C, PDIA4, PEAK1, PEX5L, PGPEP1L, PHLPP1, PIAS1, PIGC, PITPNB, PJA2, PKP4, PLA1A, PLAC1, PLCB1, PLCZ1, PLS1, POGLUT3, POLR2I, POLR2M, POPDC2, POTED, PPDPFL, PPP1R12A, PPP2R5E, PRB1, PRB2, PRDM15, PRND, PRNP, PROSER2, PRPS1, PSAT1, PTPN21, PTPRQ, PWWP2A, QTRT2, R3HDML, RAB33A, RAB40A, RABEP1, RANBP6, RAP1B, RASL10A, RASSF2, RBP4, RESF1, RFX7, RGN, RHBDD3, RHEB, RNF11, RNF112, RNF222, RPL26, RPL39, RTKN2, RTL8A, RTL8B, RTL8C, RTL9, RWDD2B, SAMD7, SAT1, SCAF8, SCIMP, SDHC, SEC62, SENP7, SEPTIN6, SEPTIN7, SGPP1, SH2D1B, SH3KBP1, SHROOM2, SIPA1L1, SIPA1L3, SIX1, SIX4, SLC12A1, SLC12A6, SLC16A2, SLC23A2, SLC24A5, SLC25A14, SLC25A26, SLC25A43, SLC25A5, SLC26A3, SLC26A4, SLC35A3, SLC35D1, SLC35E3, SLC38A1, SLC38A4, SLC38A6, SLC38A8, SLC47A1, SLC5A12, SLITRK1, SMG8, SMG9, SMIM10, SMIM10L2B, SNAI2, SNX31, SOWAHD, SPATA46, SPECC1, SPOCK3, SSTR1, ST8SIA6, STAG2, STEEP1, STRA8, STRN, SUCO, SUSD5, SVOPL, SYN1, SYNE2, SYNE4, SYNM, SYT16, TAF1C, TBCB, TBX1, TCEAL1, TCEAL3, TCEAL4, TCF12, TCP11L1, TCP11L2, TENT5D, TEX9, THAP1, THAP8, THEMIS, THOC2, TIAM2, TIMP1, TK2, TLL1, TMEM140, TMEM17, TMEM178A, TMEM213, TMEM31, TMEM35A, TMEM70, TMPPE, TMX4, TNFSF18, TNFSF4, TNKS2, TOX2, TPD52L3, TRIM24, TRIM43, TRIM43B, TRIM60, TRIM61, TRIM71, TRMT2B, TRMT5, TRPC1, TRPC6, TTC28, TUT7, UBE2A, UBE2W, UBN2, UBP1, UBXN2A, UGT2B17, UHMK1, UHRF2, ULK2, UMODL1, UPF3B, USP16, USP25, USP6, USP9X, UTP14A, VIM, VIRMA, WDR41, WDR59, WDR62, WDR86, WDR87, WDR89, WDR91, WWC3, XBP1, XIAP, XKRX, XPO1, YEATS4, YPEL2, ZBTB21, ZC3H14, ZC3HAV1, ZCCHC13, ZDHHC17, ZDHHC23, ZFP1, ZFPM2, ZFX, ZNF146, ZNF155, ZNF208, ZNF221, ZNF232, ZNF257, ZNF280C, ZNF280D, ZNF283, ZNF365, ZNF404, ZNF41, ZNF43, ZNF431, ZNF45, ZNF565, ZNF573, ZNF594, ZNF611, ZNF674, ZNF701, ZNF714, ZNF80, ZNF808, ZNF83, ZNF860, ZNRF1, ZNRF2, ZNRF3

Column: mbc-37-ar109-s002.xlsx-After_Migration_w_Proliferation-Unnamed_7
Genes (515): AASDHPPT, ABHD17C, ACTMAP, ACTR10, ADAM20, ADAM21, ADCK1, ADGRE2, ADGRE3, ADGRF1, ADORA2A, AGPS, AK7, AKAP8, AKAP8L, AKT2, ALDH18A1, ALG11, AP1M1, APBB1, ARHGAP24, ARHGEF1, ARHGEF38, ARIH1, ARSG, ATG2B, ATP12A, ATP1A3, ATP5F1E, ATP7B, ATP8A2, ATP9B, AXL, B3GNT8, B9D2, BBS4, BCKDHA, BCR, BDKRB1, BDKRB2, BLVRB, BPIFA1, BPIFA2, BPIFA3, BPIFB1, BRD4, BRSK1, BTNL3, BTNL8, BTNL9, C14orf132, C18orf54, C19orf44, C19orf47, C20orf202, C2CD4A, C2CD4B, CALR3, CAMK4, CAPNS2, CARD16, CARD19, CASP1, CASP12, CASP4, CASP5, CAVIN3, CCDC169, CCDC169-SOHLH2, CCDC86, CCDC88C, CCDC97, CCKBR, CCNJ, CCR8, CD22, CD40, CD6, CD79A, CDK5RAP1, CDON, CDS1, CDX2, CEACAM3, CEACAM6, CELF6, CEMIP, CENPW, CFAP161, CFAP53, CHCHD4, CHERP, CIB3, CLDN25, CLEC17A, CLMN, CNGA4, CNIH3, CNOT6L, COG6, COQ8B, COX16, COX6B2, CPAP, CPB2, CSRNP1, CST1, CST3, CST4, CST9, CST9L, CSTF2T, CTNNB1, CTSA, CTSZ, CX3CR1, CXCL14, CXXC1, CYP2A13, CYP2A6, CYP2A7, CYP2B6, CYP2F1, CYP2S1, CYP4F12, CYP4F22, CYP4F3, CYP4F8, DBNDD2, DCANP1, DDI1, DDX24, DDX25, DDX39A, DHRS7, DICER1, DMAC2, DMRTC2, DNAJB1, DPYSL3, DTX1, EDRF1, EGLN2, ENO4, ENTPD1, EPHX3, EPM2A, EPPIN, EPPIN-WFDC6, EPS15L1, ERG, ERICH4, ETS2, EXOSC5, FAM187B, FAM32A, FAT2, FBXO30, FFAR1, FFAR2, FFAR3, FHIP1B, FICD, FKBP1A, FKTN, FLT3, FOXP2, FXYD1, FXYD3, FXYD5, FXYD7, GARIN5B, GGT1, GIPC1, GOLGA6B, GON7, GORASP1, GPATCH2L, GRIA4, GSKIP, GSX1, GTF2A1, GUCD1, HAMP, HECTD4, HEPACAM2, HEXA, HIGD2B, HINT3, HIPK4, HNRNPUL1, HPN, HPX, HSD17B2, HSPA12A, HSPBP1, HYLS1, IFI27, IFI27L1, IFI27L2, IFNGR1, IFT70A, IFT70B, IGSF9B, IL11, IL16, IL9, ISCU, ISOC2, ITPK1, ITPKC, JAM3, KATNAL2, KBTBD3, KCNC1, KCNS1, KCTD12, KIZ, KLF13, KLF2, KLF9, KMT5C, KRTDAP, LGI4, LHFPL6, LMBRD2, LNX2, LPCAT2, LPL, LRRC70, LRRC75B, LSM3, LSR, LTBP4, LYPD4, LYSET, MAG, MANF, MAP3K5, MAPK1, MATN4, MBD1, MBD2, ME1, MED26, MED6, MESD, MIA, MMP2, MMP21, MMP9, MOAP1, MPHOSPH6, MRPL3, MS4A10, MS4A15, MSANTD4, MSRA, MTIF3, MTMR6, NADK2, NAT14, NCOA5, NDNF, NDUFB7, NEK3, NEK5, NELFCD, NEURL2, NEUROG1, NFE2L2, NHLRC3, NINJ1, NKX2-2, NKX2-4, NME1, NME1-NME2, NME2, NOTCH3, NR4A3, NSFL1C, NUDT16, NUMBL, NUP58, OAS1, OAS2, OAS3, OR10A2, OR10A4, OR10A5, OR10H1, OR10H2, OR10H3, OR10H5, OR1B1, OR1J2, OR1J4, OR1K1, OR1L1, OR1L3, OR1L4, OR1L6, OR1L8, OR1N1, OR1N2, OR1Q1, OR2AG1, OR2AG2, OR2D2, OR2D3, OR5C1, OR6A2, OR7A10, OR7A17, OR7A5, OR7C1, PABPC1L, PAN3, PAPOLA, PARP4, PARP6, PARVG, PCIF1, PCNX4, PDCL, PDX1, PDYN, PEX7, PGLYRP2, PI3, PIEZO2, PIGT, PKM, PKN1, PLD3, PLTP, POLI, POLR1D, PPA2, PPARG, PPIL2, PPM1A, PPP1R3A, PPP4R3A, PPP4R4, PPP6R1, PRDM5, PRELID3B, PROSER1, PRPF19, PRSS35, PRX, PSMA3, PSMF1, PTGDR2, PTGER1, PTPN11, PUS3, QRFPR, RAB4B, RABAC1, RABGAP1, RAD21L1, RALGAPA2, RAP2A, RASAL3, RBM15B, RBPJL, RC3H2, RFX3, RFXAP, RNF17, RPL28, RPL6, RPS19, RPSA, RTL6, SAMD9L, SART3, SC5D, SCN1B, SDC4, SDCBP2, SDR42E1, SEMG1, SEMG2, SERTAD1, SERTAD3, SH3GL2, SHISA7, SHISAL1, SHKBP1, SIRPA, SIRPB1, SIRPB2, SIRPD, SIRPG, SKA1, SKP2, SLC10A1, SLC12A5, SLC15A3, SLC16A6, SLC25A38, SLC25A48, SLC35D3, SLC35E1, SLC36A1, SLC46A3, SLC6A2, SLIT3, SLPI, SMAD2, SMAD9, SMIM21, SMOC1, SMPD1, SNPH, SNRPA, SNRPB, SNRPD3, SOHLH2, SORBS1, SPAG9, SPART, SPATA25, SPINT3, SPON1, SPTBN4, SSC5D, ST8SIA5, STARD6, STK35, STK4, STOML3, STX17, SUSD3, SYNE3, SYNJ2BP, SYNJ2BP-COX16, SYS1, TAL2, TCTN3, TECR, TEX36, TGFB1, TGM3, TGM6, TIFAB, TIMP3, TLNRD1, TMEM109, TMEM119, TMEM132A, TMEM150B, TMEM190, TMEM202, TMEM238, TMEM38B, TMEM43, TMEM74B, TMEM91, TMPRSS5, TMTC4, TOMM34, TP53TG5, TRIM3, TRIM32, TRMT11, TTC21A, TTC9, TUBB1, UBE2S, UBR7, UFM1, UGT3A1, UGT3A2, UPB1, URAD, USF2, USP28, UTP14C, VAC14, VPS13C, VPS50, WASF3, WDFY3, WDR48, WFDC12, WFDC2, WFDC5, WFDC6, WFDC8, WIPI1, WIZ, WNK2, WNT7A, XIRP1, XPC, XRN2, YPEL1, YWHAB, ZBTB26, ZBTB6, ZBTB7C, ZC3H13, ZFP62, ZNF215, ZNF333, ZNF335, ZNF518A, ZNF628, ZP1, ZSWIM1, ZW10

Column: mbc-37-ar109-s002.xlsx-After_Migration_w_Proliferation-Unnamed_10
Genes (651): AADAT, ABCA2, ABCD1, ACAN, ACR, ACSBG1, ADAM19, ADAMTS6, ADAMTS7, ADAT2, ADGRG7, ADGRL3, ADNP2, ADSS2, AFAP1, AFG2A, AFMID, AHCTF1, AKT3, AMMECR1L, ANKH, ANKRD12, ANKRD18A, ANKS6, ANP32B, APBA1, APOH, ARFIP1, ARHGAP18, ARHGAP20, ARHGAP4, ARL6, ARMCX4, ARSA, ATP1B3, ATP2B3, ATP2C2, AVPR2, AXIN2, BAMBI, BANK1, BBS12, BCAP31, BCAS3, BCOR, BEX2, BEX3, BEX5, BGN, BICDL1, BIRC5, BLID, BNIP1, BTG4, BTK, C1orf116, C2CD4C, C4BPA, C4BPB, C4orf46, C5orf24, C5orf52, C8G, C8orf48, CACNG1, CAMLG, CANX, CATSPERE, CBR4, CBY3, CCDC120, CCDC34, CCKAR, CCM2L, CCNQ, CCZ1B, CD34, CD55, CD74, CDC42BPA, CDH18, CDH9, CDK16, CDKL3, CENPK, CENPV, CEP112, CFAP184, CFAP95, CHKB, CHRNA9, CIB2, CIMAP1D, CIT, CLDN22, CLDN23, CLDN24, CLEC2L, CLIC3, CMTM6, CNOT10, CNST, CNTN5, COL15A1, COX20, CPT1B, CR1, CR2, CRABP1, CRYAA, CSF1R, CSTB, CTSH, CXCR3, CXorf65, CXorf66, DAGLB, DAPL1, DDX4, DDX46, DESI2, DGCR6, DIAPH1, DLC1, DLG3, DLGAP1, DNAH17, DNAJA4, DOK7, DRC8, DUSP1, DUSP9, DYNC1LI1, EDF1, EDN2, EFCAB11, EIF1AX, EMCN, ENTPD2, EOLA2, EPHA6, ERCC6L, ETFDH, FAM114A1, FAM117B, FAM13B, FAM193A, FAM9C, FAT1, FBXW5, FBXW7, FCAMR, FCMR, FDX1, FER, FEZ2, FGF2, FHDC1, FHIP1A, FHL2, FMC1, FMC1-LUC7L2, FNIP2, FNTA, FOLH1, FOXC2, FOXE1, FOXF1, FOXK1, FOXL1, FOXN3, FOXO1, FOXO4, FUCA2, FUT7, GALNT12, GATA6, GATB, GCNA, GDPD2, GJB1, GK5, GLA, GOLGA6L1, GOLGA6L22, GOLGA6L6, GOLGA8B, GOLGA8S, GPAT2, GPKOW, GREB1L, GRIA3, GRID2IP, GRIPAP1, GRPEL1, GRXCR2, H2AC25, H2BC26, H3-4, HAPLN1, HAPLN3, HAPSTR2, HAUS7, HCFC1, HCK, HELZ, HEMGN, HEPH, HGFAC, HGSNAT, HMCN1, HMGB1, HMGXB3, HNRNPA0, HNRNPH1, HNRNPH2, HNRNPU, HOATZ, HOOK3, HPRT1, HSF2BP, IDH3A, IDH3G, IL15, IL20, IL21, IL24, IL2RG, IL31RA, IL40, INIP, INPP5A, INTS15, IREB2, ITGB1BP2, JADE1, JMJD4, KCND1, KCNG4, KCNK13, KCNQ4, KCNQ5, KDELR2, KDM7A, KHDC1L, KHDRBS2, KHDRBS3, KIAA0232, KIF26B, KIF4A, KLF12, KLHL13, KLHL24, KLHL3, KLHL6, KLRG2, L1CAM, LANCL2, LAS1L, LAYN, LCN12, LCNL1, LEP, LGR4, LIAT1, LINGO1, LINGO2, LIX1, LNPEP, LRBA, LRRC75A, LSM11, LTC4S, LTV1, LUC7L2, MADCAM1, MAGEA8, MAML1, MAN1B1, MAP3K15, MAP7D2, MAPK8IP2, MAPKAP1, MBNL1, MCM4, MED12, MED13L, MED27, MFGE8, MGAT4B, MIER2, MN1, MORF4L1, MPLKIP, MPP1, MSANTD1, MSN, MSR1, MTHFSD, MYL12B, MYOT, NAA10, NACA2, NANP, NCOA1, NDST1, NDUFB11, NDUFV2, NEURL1B, NFYC, NINL, NKX2-5, NLGN3, NME5, NOAZFP, NOCT, NONO, NPDC1, NUDT6, OGT, OLA1, OPHN1, OR10AG1, OR11H12, OR4A15, OR4A16, OR4A5, OR4C11, OR4C15, OR4C16, OR4C6, OR4M2, OR4N4, OR4P4, OR4S2, OR5D13, OR5D14, OR5D16, OR5D18, OR5I1, OR5L1, OR5L2, OR5W2, OTUD5, OTULIN, OTULINL, PAQR9, PARP1, PARP12, PAXX, PBX3, PCBD2, PCDHGA10, PCDHGA11, PCDHGA12, PCDHGA6, PCDHGA7, PCDHGA8, PCDHGA9, PCDHGB4, PCDHGB5, PCDHGB6, PCDHGB7, PCDHGC3, PCDHGC4, PCDHGC5, PCOLCE2, PDE6A, PDE8B, PDGFA, PDRG1, PDXK, PDZD11, PDZD4, PELI1, PEX3, PFKFB2, PHACTR2, PHF6, PIGR, PIM2, PIN4, PITPNC1, PITX2, PKD2L2, PLAC8L1, PLAGL1, PLP1, PLPP2, PLS3, PLXNB3, PNCK, PNPLA4, POFUT2, POLR2D, POMK, POU2AF1, POU2AF2, POU2AF3, PPID, PPP2CA, PPP3CA, PPWD1, PQBP1, PRAF2, PRDM9, PRDX6, PRKCA, PRKDC, PRODH, PRSS48, PSG11, PSG2, PSG4, PSG5, PSG6, PSMC1, PSMD12, PSTPIP1, PTAR1, PTGDS, RAB41, RAB9B, RABL2B, RAPGEF1, RAPGEF2, RAPGEF5, RBAK, RBAK-RBAKDN, RBFA, RBM10, RBM28, RBM47, RBPJ, RDX, RENBP, RERGL, RFLNB, RGMB, RGS12, RIMS3, RIOK2, RNF150, RNF170, RNF187, ROCK1, RP2, RPA4, RPL36A, RPL36A-HNRNPH2, RPS14, RPS3A, RPS4X, RRP1, RRP1B, RSPH10B2, RTL1, RTL5, SAP130, SAPCD2, SCMH1, SERPINB11, SERPINB13, SERPINB3, SERPINB4, SERPINB7, SF3B5, SH2D7, SH3D19, SH3RF1, SH3RF2, SHANK3, SHC2, SI, SIK1, SIK2, SKIC8, SKOR1, SKP1, SLC14A2, SLC15A1, SLC26A2, SLC35A2, SLC38A9, SLC6A8, SLC9A7, SLITRK3, SMIM9, SMYD3, SNAP47, SNX12, SORCS2, SOX30, SP9, SPANXC, SPATA31J1, SPMAP2, SPMIP2, SPMIP3, SQSTM1, SRPK3, SSR4, ST14, STT3B, STUM, STX11, SUGCT, SULF1, SYCE3, SYNGR2, SYNPO, TADA2B, TAF1, TAF7L, TAFA5, TBC1D14, TBC1D2, TBC1D2B, TBX4, TCEAL2, TCEAL5, TCEAL6, TCEAL7, TCEAL8, TCEAL9, TCF4, TDP1, TFAP2B, TFAP2D, TFB2M, TFCP2L1, TFDP2, TFE3, TFG, TGIF1, THG1L, TIGD4, TIGD6, TIMM17B, TIMM8A, TK1, TLK1, TLR1, TLR10, TLR6, TM9SF4, TMC6, TMC8, TMEM154, TMEM187, TMEM235, TMEM244, TMSB15B, TNRC6C, TRAF2, TRAPPC13, TRIM11, TRIM17, TRIM23, TRIM48, TRIM49B, TRIM51, TRIM64C, TRIO, TRMO, TRPV2, TSC22D1, TSPAN3, TXNDC15, TXNL4A, U2AF1, U2SURP, UAP1L1, UBA1, UBB, UBE2B, UBE2V2, UGGT1, USP11, USPL1, UTRN, VCX, VEGFC, VIT, VOPP1, VSIG4, WAC, WDR33, WDR44, WDR45, WFDC1, WIPI2, WNT8A, WWC2, XKR7, XTBD1, YEATS2, YIPF6, YOD1, YWHAZ, ZBTB18, ZBTB44, ZC2HC1B, ZC3H12C, ZDHHC4, ZFP14, ZFP82, ZMAT1, ZMYM3, ZNF12, ZNF136, ZNF157, ZNF20, ZNF239, ZNF287, ZNF32, ZNF337, ZNF433, ZNF439, ZNF44, ZNF440, ZNF441, ZNF442, ZNF443, ZNF479, ZNF485, ZNF490, ZNF491, ZNF563, ZNF564, ZNF566, ZNF625, ZNF670, ZNF678, ZNF679, ZNF69, ZNF695, ZNF700, ZNF709, ZNF724, ZNF727, ZNF728, ZNF730, ZNF735, ZNF763, ZNF791, ZNF799, ZNF823, ZNF844, ZNF853, ZNF878
